Source: Rummagene, which extracts columns of genes from supplementary tables. Genes are given as human symbols even where the study used another organism, and not in the table's order.

Genes (13): ASCL2, BEGAIN, DIRAS3, GNAS, IGF2, IGF2R, MAGEL2, MEST, NAP1L5, NNAT, RTL1, SNRPN, TSSC4
Column: 41598_2020_Article_59410.nxml--Gene
Caption: being associated with disease, we identified DMRs overlapping the genes of selected imprints (Fig. **2**)  List of early postpartum oocyte-specific DMRs overlapping imprinted gene bodiesEppDIRAS3SGCE/PEG10MESTNAP1L5IGF2RGNASNNATSNRPNMAGEL2BEGAINRTL1TSSC4ASCL2IGF2

Genes (20): APOA5, COL18A1, COLQ, CRYBG1, ESPN, FBN1, FDPS, GRK1, HSF2BP, ITGB4, LMNA, LRRN2, MDFIC, PAX9, PRDM1, PRKAB1, TBC1D30, TTC7B, TTYH3, ZFP28
Column: 41598_2020_59410_MOESM2_ESM.xlsx-Supp_table_2-Metabolism-associated_genome-wide_epigenetic_changes_in_bovine_oocytes_during_early_lactation
Caption: 89.9%, with a coverage depth ranging from 1.0x to 4.7x per replicate (Supplementary Table **S11**)  Supplemental tables 1–11

Genes (19): AGAP1, CCDC166, CHST13, COL14A1, DOK6, DPH7, EFEMP1, FUT7, HIBADH, JAKMIP3, LRP8, OSBP, SAMM50, SCMH1, SPON2, TTC7B, USH2A, ZFP28, ZNF316
Column: 41598_2020_59410_MOESM2_ESM.xlsx-Supp_table_3-Metabolism-associated_genome-wide_epigenetic_changes_in_bovine_oocytes_during_early_lactation
Caption: 89.9%, with a coverage depth ranging from 1.0x to 4.7x per replicate (Supplementary Table **S11**)  Supplemental tables 1–11

Genes (20): COLQ, CRYBG1, DNAJB8, DOCK1, DST, ESPN, FDPS, ITGB4, LMNA, LRRN2, MDFIC, NFATC2, P2RY8, PAX9, PPP2R2B, PRDM1, TBC1D30, TTC7B, TTYH3, ZNF316
Column: 41598_2020_59410_MOESM2_ESM.xlsx-Supp_table_4-Metabolism-associated_genome-wide_epigenetic_changes_in_bovine_oocytes_during_early_lactation
Caption: 89.9%, with a coverage depth ranging from 1.0x to 4.7x per replicate (Supplementary Table **S11**)  Supplemental tables 1–11

Genes (17): ACO1, ACO2, AKT2, AKT3, IDH1, IDH2, IDH3A, IDH3B, IDH3G, PC, PCK1, PCK2, PFKL, PFKM, PFKP, PIK3CD, PIK3R1
Column: 41598_2020_59410_MOESM2_ESM.xlsx-Supp_table_8-Metabolism-associated_genome-wide_epigenetic_changes_in_bovine_oocytes_during_early_lactation
Caption: 89.9%, with a coverage depth ranging from 1.0x to 4.7x per replicate (Supplementary Table **S11**)  Supplemental tables 1–11

Genes (5): PDPK1, PRKCB, PRKD2, SNCA, TNIK
Column: 41598_2020_59410_MOESM2_ESM.xlsx-Supp_table_9-Metabolism-associated_genome-wide_epigenetic_changes_in_bovine_oocytes_during_early_lactation
Caption: 89.9%, with a coverage depth ranging from 1.0x to 4.7x per replicate (Supplementary Table **S11**)  Supplemental tables 1–11

Genes (17): ARHGAP35, COL4A1, CTNNA3, EGFR, FGF5, FGF6, FYN, FZD10, ITGA2B, ITGB8, KITLG, LEF1, LPAR1, PAK3, PDGFD, RAP1B, WNT5B
Column: 41598_2020_59410_MOESM2_ESM.xlsx-Supp_table_10-Metabolism-associated_genome-wide_epigenetic_changes_in_bovine_oocytes_during_early_lactation
Caption: 89.9%, with a coverage depth ranging from 1.0x to 4.7x per replicate (Supplementary Table **S11**)  Supplemental tables 1–11

Paper: PMC7012839
